Paper: PMC4581165
Gene lists read by software from the paper's tables and supplementary files (Rummagene). Names were converted to human gene symbols, whatever the organism studied; row order is not kept.

Column: ijms-16-16728.nxml--Target_Protein
Caption: the discovered Atox1 interactions partners, we scored (1/0) the proteins based on four parameters (**Table 1**)  Scoring of protein hits. The 14 novel target proteins were scored (1/0) according to the following criteria: nuclear localization, nucleic acid binding, network connection, PBS score. A score of 1 was assigned if the protein is found in the nucleus, if it binds nucleic acids, if it is connected to Atox1 via network, and if the PBS score was A or BPTPRFICE1DNMT1CRELD2ZFHX3CPEB4LMCD1PPM1ATRIM26ARMC6USP19USP33USP48ZNF521
Genes (14): USP48, USP19, USP33, ZFHX3, DNMT1, PTPRF, CPEB4, ZNF521, PPM1A, CRELD2, LMCD1, ARMC6, TRIM26, ICE1
